Gene lists read by software from the paper's tables and supplementary files (Rummagene). Names were converted to human gene symbols, whatever the organism studied; row order is not kept.

Genes (78): SNRPB, EBNA1BP2, TUBA4A, SLC25A5, LRRC40, SMURF2, HAUS1, PGM2, NUP93, RPN1, DBNDD1, BCCIP, STK17A, COX17, MSN, C11orf24, UMPS, GNG11, MYCBP, ID3, ELOC, DCK, ITGA6, TPM1, FLNC, SNRPE, FARSA, NUDT15, LSM3, BRIP1, PNO1, EIF2AK1, CENPN, WDR77, IL7R, KYAT3, AIMP2, F3, SLC16A1, GGH, NUP58, JPT2, PLK4, PDAP1, VTA1, RGS8, IPO4, RPP40, IFT25, SMS, EXOSC8, CHEK1, LSM4, MNAT1, PLG, NUTF2, NOP16, CENPW, HMGN2, HNRNPA2B1, CEP78, CENPO, UBE2J1, NUP85, UQCR10, TEX30, JUNB, PFKP, VDAC1, NUDT1, NUP35, TRA2B, PSMD14, HYLS1, MRTO4, SNRPC, SMC2, ALKBH7
Column: 43856_2024_728_MOESM4_ESM.xlsx-SD3_Immune_signatures-Wound_healing

Genes (80): RMND5B, MRPS28, SDC1, HAS2, RFC3, MAP3K8, H2AZ1, ERLIN1, ENO1, WDR54, TPRKB, MCM7, DHFR, MTHFD1, RNF41, MFSD11, KRR1, MT3, CKLF, DYNLT1, TPI1, CMC2, GPLD1, SNRPA, EIF4G1, CORO1C, MT1F, MYBL2, PDLIM7, NUP107, RUVBL1, CENPS, SLC25A40, MRPL37, FAM216A, MCM3, TPM3, FBXO41, CDK2, ZWILCH, CDCA4, TAGLN, RHOC, TNFRSF12A, NLN, FAM89B, RBM14, SRM, FARSB, SKA2, EZR, PDIA4, MARVELD2, TMEM130, PA2G4, MAGOHB, SH3BP5L, MYBL1, POLR3K, PSMD12, BRCA2, PLAUR, PITPNC1, FAM167A, CCT5, TOMM40, PAICS, MYL6, NCLN, NRIP3, APOO, PNN, TUBG1, ID2, SNX17, GSTCD, RNF138, SAR1A, SKA1, RAB3B
Column: 43856_2024_728_MOESM4_ESM.xlsx-SD3_Immune_signatures-Unnamed_1

Genes (51): PSMD2, MCTS1, SNRPA1, MKKS, SPAG17, EMC1, GLRX3, MET, WDHD1, PPIH, HNRNPR, POLE2, HACD2, CPEB4, COPS6, NCEH1, NME1, MRPL12, TPM2, PFN1, EIF4EBP1, WSB2, MRPS16, PSMC3, DCLRE1B, COQ2, CBX1, EMP2, CENPX, SAR1B, LMNB2, ACTL6A, LOXL2, COTL1, IMP4, SNRPD1, CMSS1, ADAMTS1, IFRD2, CPAP, CENPU, SPRYD7, DUT, USPL1, PHF19, PLOD2, UAP1, MAPRE1, DCBLD2, PSMA7, LYAR
Column: 43856_2024_728_MOESM4_ESM.xlsx-SD3_Immune_signatures-Unnamed_2

Genes (78): IL18, GIMAP4, MPP1, FNBP1, MNDA, ARRB2, GPNMB, LILRB4, HLA-DMA, CYBB, TNFRSF1B, CTSC, LYN, IL10RA, TLR2, CCRL2, AMPD3, NCKAP1L, CD53, RASSF4, PLCG2, RNASE6, IFI16, SAMHD1, FCGR2B, CD8A, FCGR2A, SAMSN1, SELPLG, CD33, CTSS, CD84, CXCR4, ADA2, HCLS1, RUNX3, ADGRE5, LCP1, FYB1, CPVL, EVI2A, FMNL1, FCGR3A, VSIG4, RASSF2, CASP1, ARHGAP15, ADCY7, NCF2, EVI2B, CTSL, SELL, BTK, CD48, FGL2, HLA-DRB1, MERTK, MYO1F, SLC7A7, IRAG2, CORO1A, LYZ, DOCK2, RUBCNL, FCGR1A, FLI1, ITGB2, OSBPL3, CD86, MSN, IL7R, LAPTM5, SYK, TNFAIP3, TBXAS1, CD163, CCL2, ARHGAP45
Column: 43856_2024_728_MOESM4_ESM.xlsx-SD3_Immune_signatures-Macrophages

Genes (31): PIK3CG, ALOX5AP, SH2B3, APOE, C3AR1, LST1, IKZF1, NPC2, C1orf54, CSF1R, FCER1G, LHFPL2, GNPTAB, SP140, FGR, HCK, PTPRC, APOC1, WIPF1, PLEK, LAIR1, LY86, DAPK1, IFI30, LCP2, CCL5, SLC1A3, CD52, TNFSF13B, NPL, B2M
Column: 43856_2024_728_MOESM4_ESM.xlsx-SD3_Immune_signatures-Unnamed_4

Genes (79): ITGA4, ARHGDIA, MMP19, THBS2, IGFBP2, EPHB2, RHOA, ADAM9, LAMB1, IGF2R, SMO, NOTCH2, TIMP1, RHOB, NEO1, MMP17, LRRC17, CD44, DVL1, ZYX, TNFRSF1A, MMP14, RHOQ, EPHB3, ITGA5, IGFBP4, MARCKSL1, MMP3, COL8A1, CTNNA1, COL1A2, COL6A1, ICAM1, COL6A3, ITGB2, EPHA2, CTNNB1, EPHB4, DSP, RAC1, IGFBP5, LRP1, TCF7L2, ITGB3, SERPINE1, EFNA5, FN1, WNT8B, TNC, WNT2B, CD59, ITGB8, HSPG2, ITGB5, PXN, IGFBP3, MMP11, MMP2, LAMA4, PLAT, ITGA3, PAK2, MMP1, RHOG, ARHGAP1, THBS1, SPARC, MTA1, RND3, PAK1, SEMA3F, BSG, COL16A1, COL3A1, FGD1, NID1, DVL3, CDH6, JUP
Column: 43856_2024_728_MOESM4_ESM.xlsx-SD3_Immune_signatures-TGF-β

Genes (24): IFIT2, SAMD9, CXCL10, IFI44L, IFI44, DDX60, STAT1, OAS2, HERC5, IFI27, RSAD2, OAS3, TAP1, OAS1, RTP4, HERC6, IFIH1, IFIT3, MX1, IFI6, IFIT1, ISG15, OASL, RIGI
Column: 43856_2024_728_MOESM5_ESM.xlsx-Supplementary_Data_3-IFN-γ

Genes (16): CD14, LCK, CD37, CD8A, LTB, CD3E, CD3G, CD19, CD3D, CD247, JCHAIN, CD79B, MS4A1, CD8B, CD79A, CCL5
Column: 43856_2024_728_MOESM5_ESM.xlsx-Supplementary_Data_3-Lymphocytes

Genes (29): SH3TC1, CHI3L2, TOX, POMT1, PDCD1, CXCR5, MAGEH1, KCNK5, TSHR, SIRPG, CHGB, STK39, CDK5R1, ZNF764, MAF, ELAPOR1, PASK, ST8SIA1, CXCL13, SMAD1, ICA1, PTPN13, HEY1, SLC7A10, MYO7A, THADA, B3GAT1, MYO6, LDLRAD4
Column: 43856_2024_728_MOESM5_ESM.xlsx-Supplementary_Data_3-Thf_and_B_cells

Genes (11): CCL19, SERP2, FCRL1, CD40LG, PAX5, IGLL5, CD19, MS4A1, BLK, JCHAIN, CD79A
Column: 43856_2024_728_MOESM5_ESM.xlsx-Supplementary_Data_3-T_cells_and_B_cells_coordinate

Genes (273): FBXL14, FRYL, MAP2K3, LGR5, DPY19L2, SLC40A1, PPFIA3, OCA2, ZNF225, CPT1C, GOLGA6L9, CMBL, SYN3, GFPT2, ZNF100, AKAP6, H1-2, TP63, RBCK1, IFITM1, PAPOLA, CPXM1, HOXA11, PTK6, S100A11, SEMA6B, TC2N, BMI1, ITIH3, IGFBP5, GLYCTK, IFNAR1, ZNF322, GABRG2, CCDC138, ACSS2, LRRC4C, SHISA6, FCGR2B, HRNR, LRRC7, PDLIM4, SNAP25, NOTCH2NLB, RERG, ZNF90, IGF2, MRPL39, UBE2S, FRZB, ARRDC3, IGF2BP2, ST6GALNAC5, NWD1, SORBS1, ZNF816, SELENOP, MUC3A, CYP27B1, EGF, STOX2, NEBL, GNB5, ALDH4A1, PITHD1, RNF144B, ZNF429, PEDS1-UBE2V1, LSP1, TTYH2, ATP7B, MTRF1L, GPSM2, TSPAN13, JAZF1, CAPN5, CLEC18B, TNFAIP2, TRABD2A, BRCA1, DBP, ENTREP2, CHI3L1, TUBB8, ZNF772, RAB27B, ZNF783, TIMM23, HSD3B7, ZIK1, DAP, ONECUT3, SGCE, FMO5, GRIK3, CPZ, SBNO2, PRDM6, SAPCD1, DNAH12, SCD5, FMOD, DPYD, H2BC9, ZNF540, AKR1C8, AJUBA, SERINC2, CR1L, CPNE2, TCN1, MUC2, RIPOR3, CD80, LIPH, PGM2L1, CD52, FBXO41, APIP, NLRP14, MYO1G, CIRBP, FARP1, EFR3B, ADIPOQ, PCK1, ZNF493, POLR3GL, DUSP5, RANBP1, FLG, FIGN, RNFT2, HOXD13, STX3, LEMD1, MECOM, ENO2, KLK12, SLC46A3, NALF1, TRPM4, INPP1, OLFM2, ZFYVE28, GBP5, OR52K1, CARMIL1, TRPV1, IKZF3, RASGRP3, PRKCB, GOLGA8J, IBSP, FOXC1, SCUBE2, CLHC1, TRAF5, HOXB7, CCL5, AP3S1, PLA2G10, SLC26A5, PGBD4, TRIM16, PTPRT, NCAPH, FDXR, ADGRG6, ELOVL6, HOXC6, TMT1B, PLA2G7, GATM, ACSS3, C3, TRHDE, SUSD4, PRR12, HLA-DMB, SERPINF1, CENPU, GADD45GIP1, RBP7, PHGDH, LTF, ID4, ZNF391, ABRACL, CABLES1, ZNF672, SEMA6C, ITGB3, HES4, CSMD2, KLC4, CD14, UGT1A7, MPZL2, SIPA1, TCEA3, MED4, SLC45A2, POLR2J3, OXER1, SP140, ZNF605, ISM1, RRP9, VAMP4, AOC3, DSCAML1, TMEM178B, PBLD, MYO1D, GSTM3, SPATA13, TNFRSF14, HAAO, EPHA10, RASD1, GRB14, PCNA, RIMBP2, HSD11B1, NR2C2AP, AKAP5, ZDHHC8, MMP7, IL12RB1, SPMIP4, PCDHGC4, BLM, ZMYND8, NMU, PRTG, MITF, POTEE, CC2D2A, MAP3K8, MYOF, THOC3, DSPP, MLIP, MELTF, PCDHA6, HTR2A, ANG, SASS6, PRKG2, TEAD2, CERK, ADAMTS5, PDGFA, MAP9, COLGALT2, ZNF99, MYO15B, COL13A1, STARD4, IL2RA, MGAM2, CYP2C8, CDK14, ZNF223, ADA2, RPS21, ZDHHC4, DNALI1, BOLA3, ALOX15B, HOXC9, SLC4A5
Column: 43856_2024_728_MOESM6_ESM.xlsx-Suplementary_Data_2-Gene_Ensembl_ID

Genes (273): LIPH, CERK, APIP, SIPA1, CPNE2, NCAPH, CR1L, TRHDE, PEDS1-UBE2V1, HAAO, CLEC18B, ATP7B, EFR3B, AJUBA, HOXC6, MED4, MECOM, SPATA13, ID4, PTPRT, RASGRP3, ISM1, HSD3B7, MYO1G, HRNR, GPSM2, ENO2, SERINC2, IFITM1, PRTG, POTEE, GSTM3, SLC45A2, BRCA1, DSCAML1, BOLA3, CMBL, MPZL2, INPP1, CAPN5, JAZF1, RNFT2, ZFYVE28, GABRG2, RPS21, HOXA11, RBCK1, NOTCH2NLB, RRP9, MLIP, MUC2, H2BC9, MRPL39, KLC4, THOC3, ADGRG6, CIRBP, GLYCTK, PGM2L1, UBE2S, OXER1, HOXB7, OR52K1, SEMA6B, CC2D2A, MTRF1L, ADAMTS5, TEAD2, LRRC7, AP3S1, SEMA6C, RIPOR3, IL2RA, PCK1, TRAF5, DUSP5, ITIH3, CCDC138, IL12RB1, TTYH2, ALOX15B, SGCE, IGF2, IGFBP5, POLR3GL, GATM, BMI1, MUC3A, STOX2, GADD45GIP1, TSPAN13, PPFIA3, CABLES1, NALF1, NLRP14, AKR1C8, ZNF493, OCA2, MYO15B, CARMIL1, GRB14, SYN3, FIGN, TUBB8, RBP7, SNAP25, ZDHHC4, ST6GALNAC5, S100A11, RIMBP2, TMT1B, TRABD2A, PTK6, PDLIM4, COLGALT2, FDXR, NEBL, ZNF672, EPHA10, SCUBE2, MAP3K8, TRPV1, SAPCD1, DPYD, IKZF3, ADIPOQ, DSPP, RNF144B, PHGDH, CYP2C8, IGF2BP2, RAB27B, RASD1, FBXL14, UGT1A7, ZNF223, RANBP1, FLG, ZNF391, NWD1, TRIM16, GOLGA8J, CD14, PCDHA6, SLC46A3, SERPINF1, SLC4A5, CDK14, MMP7, MAP2K3, SORBS1, CD52, STARD4, SASS6, DNAH12, FBXO41, HES4, DAP, LEMD1, C3, PRR12, TNFAIP2, PRKCB, ZDHHC8, PITHD1, HLA-DMB, MYOF, PAPOLA, MYO1D, ZNF100, LSP1, TIMM23, ZNF816, KLK12, ADA2, TRPM4, HOXD13, SUSD4, EGF, STX3, HOXC9, ELOVL6, CSMD2, IBSP, PLA2G10, ANG, RERG, LTF, TMEM178B, MGAM2, IFNAR1, HSD11B1, ZNF540, MAP9, PBLD, SHISA6, COL13A1, CPXM1, FRZB, VAMP4, NMU, PCDHGC4, AKAP5, CHI3L1, CYP27B1, AOC3, FOXC1, ZNF605, FRYL, ZNF90, SLC40A1, TCN1, GOLGA6L9, SCD5, OLFM2, SP140, ZIK1, MELTF, FMO5, GBP5, PGBD4, CENPU, SLC26A5, SPMIP4, ZNF99, PCNA, HTR2A, ARRDC3, GNB5, FARP1, LGR5, ACSS2, ITGB3, BLM, GRIK3, ALDH4A1, CLHC1, CD80, ZNF117, ZNF783, ZNF322, PLA2G7, PRKG2, PDGFA, TP63, GFPT2, ZMYND8, AKAP6, DBP, FMOD, TC2N, SBNO2, MITF, ZNF429, NR2C2AP, ONECUT3, PRDM6, CCL5, ABRACL, CPZ, ENTREP2, POLR2J3, LRRC4C, H1-2, CPT1C, FCGR2B, TNFRSF14, SELENOP, DNALI1, ZNF772, TCEA3, ACSS3, DPY19L2
Column: 43856_2024_728_MOESM6_ESM.xlsx-Suplementary_Data_2-Gene_Symbol

Paper: PMC11711454
